Paper: PMC4644103
Gene lists read by software from the paper's tables and supplementary files (Rummagene). Names were converted to human gene symbols, whatever the organism studied; row order is not kept.

Column: nihms724268.nxml--Gene_Name
Caption: during metastasis, nor did a variety of other enzymes in anti-oxidant pathways (Figure 3a; **Extended data table 4**)  Fold increase in metastatic nodules as compared to subcutaneous tumours of transcripts involved in antioxidant responses and NADPH generation.Data are based on RNAseq analysis of two subcutaneous tumours and two metastatic nodules for each of M405 and M481GCLCGCLMGSSSOD1SOD2SOD3CATGPX1GPX2GPX3GPX4GPX7GPX8GSRHMOX1HMOX2TXNTXN2TXNRD1TXNRD2TXNRD3PRDX1PRDX2PRDX3PRDX4PRDX5PRDX6NFE2L2G6PDPGDME2CBS
Genes (32): CAT, CBS, G6PD, GCLC, GCLM, GPX1, GPX2, GPX3, GPX4, GPX7, GPX8, GSR, GSS, HMOX1, HMOX2, ME2, NFE2L2, PGD, PRDX1, PRDX2, PRDX3, PRDX4, PRDX5, PRDX6, SOD1, SOD2, SOD3, TXN, TXN2, TXNRD1, TXNRD2, TXNRD3
